Gene lists read by software from the paper's tables and supplementary files (Rummagene). Names were converted to human gene symbols, whatever the organism studied; row order is not kept.

Genes (6): LGALS3 MSR1 DDOST AGER MT1A PRKCSH
Column: v1.xml-Table_3-Gene_Nearest_Gene

Paper: PMC4827154
